Paper: PMC8750717
Source: Rummagene, which extracts columns of genes from supplementary tables. Genes are given as human symbols even where the study used another organism, and not in the table's order.

Column: cancers-14-00006.nxml--Enzymes
Caption: the role of tubulin PTMs and their regulating enzymes in controlling the autophagic process (**Table 4**)  Functional roles of tubulin-modifying enzymes in autophagy progression and cell deathLysine AcetyltransferaseATAT1Lysine DeacetylaseHDAC6SIRT2Tubulin–tyrosine ligaseTTLTubulin-specific carboxypeptidaseAGBL2
Genes (5): ATAT1, HDAC6, SIRT2, AGBL2, TTL

Column: cancers-14-00006.nxml--Enzyme
Genes (6): AGBL2, SIRT2, TTLL4, ATAT1, HDAC6, VASH2
